Gene lists read by software from the paper's tables and supplementary files (Rummagene). Names were converted to human gene symbols, whatever the organism studied; row order is not kept.

Genes (2336): DAP3 CNOT3 NF1 AGO2 MYH11 SNTA1 NDUFB9 PPP2R2A CHMP5 YWHAZ CACNB1 LZTS1 ZWINT TCEAL3 SYP KRT18 GPRASP2 VDAC1 COX7B CRYL1 GPX4 FBXO41 PFKP LGI1 FDX1 STRN CISD1 STRN3 HSBP1 GATD3 BECN1 PCMT1 ESD ADPRH SEC31A NLRX1 RPS3A SUCLA2 CALR EIF4G3 HOMER3 TAX1BP1 UBR4 PTPMT1 HNRNPD VCL GPC4 SH3GLB1 AP2M1 TMEM63B ACSL5 EDF1 STX16 FMN2 CDH2 ATP6V1F FKBP1B RAB8B CA4 RPS12 RPL35 CAND1 CLDN11 PPM1E SYT3 RAB12 ACOT7 EIF5 EML4 GRIA2 BPNT2 CACNA2D3 PGM1 SPTB LIN7A PLCB1 NUDT19 SNCA LNPK FEZ1 LMNB2 VAT1L MOG LDHA ABCC5 RAB31 STXBP1 RPS29 VPS50 OCIAD2 PFKL RPL6 SYT12 CYTH1 GPRIN3 RPL18 ARHGEF7 IDH3G NISCH TF OPA1 OLFM2 CHRM1 RPS20 FAM81A HSD17B12 GOLGA5 DYRK1A SMC4 PSMB2 IGF1R UBAP2L PGAM5 MYH10 DDRGK1 GRIA4 RLBP1 LSAMP HEXB SLC20A2 RPSA CIT DYNLL2 SCCPDH USP8 DMXL2 SLC6A1 LRFN5 SLC7A5 HOOK3 CNTN1 PLXNB2 INA C1QBP ADD2 SHOC2 SYNPR CSRP1 SLC12A5 FNBP1 ACTG1 HAPLN1 PDPK1 STIM1 ATP6AP1 IDH1 KCNIP2 MAP1B RPS25 MSN OLFM1 RPL22 PPP1R12A DAG1 HNRNPC LXN RPS4X GDAP1L1 VPS45 HSD17B4 CACYBP KLC4 PPP1R7 CNTRL LRRC59 YARS2 SEPTIN9 CORO2B PMFBP1 COX7A2 GPM6B DLG3 BTBD8 USP5 CAMK2B EPB41L1 CYB5A CRYZ MAPRE3 NIT2 ALDH2 CAPNS1 WWC1 CALU ATP5MG RBMX PAN3 RPH3A APBA1 TRIM3 TCEAL5 STARD7 SPRED1 CFL1 KAZN DMD PNPLA8 IMPA1 ALDH7A1 FRRS1L ARSB GABRD PSAT1 FAM131B RPS6 WDR48 MAPRE1 BANF1 SPTBN1 RHOF TBCA RPL17 CNKSR2 WBP2 PSMD3 ATP8A1 PRDX4 MESD GFM1 GRIP1 KIF21B VPS53 SLC27A4 CLYBL SEC14L2 COX4I1 CYRIA RAB3A TTLL11 H1-0 GOT1 LYPLA2 GAK COMMD8 ADCY1 TNIK VCAN CTTNBP2 ZER1 NECTIN1 LONP1 ARVCF PSMD2 SLC25A5 ASPSCR1 ITPA DNAJB1 CCDC51 RPS13 TMEM63C UQCRC1 ATP6V1G2 MYL12B GIT1 TSLIG3A TXNDC5 MAGED1 CUX1 CHORDC1 DAPK3 SEMA4A DHX9 NPTXR ATP5IF1 MAP3K7 MRPS31 PTGR2 DTNB FKBP15 SLC4A7 MACROD1 SEC22B GRM2 ATP6AP2 SH3GL2 ENO2 OCIAD1 THEM4 EXD2 PPFIA3 MRAS RFTN2 GPR158 PTPRD NEO1 CADM2 RPL23A CCDC136 VARS1 GDI2 SEMA6B ANXA2 NRXN1 PIK3C2A NSUN2 TMEFF2 CARMIL2 IMMT STMN2 MTCH2 CLU RAP1GAP OBSCN RIMS1 ADCYAP1R1 ANXA7 NDUFS2 CELF2 WASF2 BAIAP2 EXOC6B SEPTIN6 FIBCD1 RAB3GAP2 MAP1LC3A TUFM ACAT2 NCAM1 SIK3 HECW2 PGP KCNQ2 EFR3B IVD FRMD4A NDUFA2 DNAJC6 PDCD6IP NDRG1 NDUFB11 RPL11 P4HB TXN2 UBE2M SHISA9 CHMP1A LAMP1 CKAP4 UFL1 PIK3CB PSMD8 SUGT1 STUB1 ATP5F1E PAFAH1B2 PURA SEPTIN8 COMMD6 GNG4 PTK2B ATP2C1 SCN8A GART CACNG8 OLA1 UQCRB CPEB3 SWAP70 NDUFB7 KATNAL1 UBE2N SYN2 VPS8 HIP1R EMC3 S100A13 GGPS1 BLTP1 ATP13A1 BCAT1 TMX2 RPS11 BRSK1 AARS1 VCPIP1 PRKCSH CLIP1 STIM2 FAU RPL26 FLNA PRKAR2B TUBA4A NAXD CTNNA1 GSTK1 ERLIN2 PRKCB MYO1C KHSRP RIT2 ANXA11 DNAJB14 TPM1 CAPZA2 SLC4A8 RPL29 GATB ITSN1 LRRC57 COQ3 CPT1C MBOAT7 SIRPA KALRN KIF21A YWHAQ PYCR3 KCNJ10 NRIP2 ACSF2 PHB2 COTL1 DHRS4 CADM4 IMPACT TBC1D10B SLC32A1 BCAP29 MTCL3 ANXA5 PITPNM1 CAP2 EBAG9 SDCBP OSBPL11 UQCRH TRIM9 NAXE RPS24 EML6 PCDH19 RTRAF GNAQ MYL6 MARCHF5 GRIA1 ATP6V1C1 KCNN2 VPS26A ACTR2 CYB5R1 CUL2 HSP90B1 ACAT1 CDH12 DGLUCY CMPK1 BRD2 STX1A BCS1L TCF25 CSNK1A1 GABRA1 TTN MMAA PHKB ILDR2 H2AJ GET3 PTPRF MAN1B1 ADH5 DDB1 CDC42 KHDRBS1 PSMC1 PRXL2A CRYAB GALNT2 WNK1 RPS21 CROCC PCYOX1 NTM PREX2 NDUFB5 CMIP SLC39A10 SPARCL1 PTMS CCT6A NAP1L5 MYO6 HPCA RNMT DNAJA4 NDUFA6 STK24 GRM1 DTYMK TBCB BCAS3 TOMM40L EXOC1 CACNG2 NEGR1 KCNMA1 DNM2 TUB RAPGEF4 CHMP6 MT-ATP8 ISCU SOD2 EXOG PIP4K2A ETFA FGFR1 CDK16 RABEP1 TUBGCP3 RASAL1 MMGT1 PRKCE RPL13A ATP5PB PSMA3 WIPF3 EIF3E ADD1 C1QA LRPAP1 DLST IGSF8 ACTN2 CORO1A CDC50A APLP2 MAPRE2 NEFM PLCL2 EXOC7 OPA3 MAP3K4 STX18 ATP6V1H PLPP3 DNAJC3 GPD1 STX12 UBA5 FARSA FRMD8 STX1B PGM2L1 EIPR1 IDH2 CHCHD3 TTYH3 MOB4 TFAM HINT1 TBC1D13 UBE2O PLA2G7 BCKDK RAB5C RPL24 TRIP12 NBEA VPS13B PRODH CNNM3 SMIM12 SH3GL1 ERP44 CDC42BPA NDUFV2 PSIP1 ADGRL1 SYT7 ATXN2 AKAP7 HNRNPK HK1 PLAA GNA11 ABR ATP6V0A1 SLC4A1 TM9SF4 KIF1A TPPP RAP1B SEPTIN3 MRPL38 LANCL1 SPRED2 GRIA3 SAFB CSNK1G3 RPS26 CHL1 C2CD2L NDUFAF4 VPS26B SNF8 GPHN ARFGEF2 CD9 EXOC3 TNC EPHA5 ACYP1 ALG2 MYL3 PHYHIPL TRAPPC12 KIFAP3 CYTH2 MAPT NOMO1 FBXL16 HOMER2 CHP1 CUL5 ELFN2 GOT2 CACNA1A RTN1 ERC1 SORT1 VPS28 TRIM2 HNRNPM GPC1 HSP90AB1 PPM1A SNX27 MINPP1 CC2D1A COXFA4 AIFM1 ARL6IP5 CAPN5 PALMD SEMA6D NDUFB3 PRKAR1B CAPN2 SLC25A46 NLGN2 TSLIG3B PCCA SFXN5 NCOR1 KTN1 PSME1 COPE GLTP CNRIP1 NSFL1C AMER2 TWF2 RGS7BP TIGAR EXOC8 PDPR ALDOA LRRC8A PTPN23 RPS6KA1 PLPPR4 PYGM ISLR2 GLS2 OAT PDP1 UBE2V2 NRP1 CSNK2B PSMA1 TMSB4X EIF3H EHD1 GPD2 ITPKA BROX CORO2A GNAO1 RPL32 SORCS2 RPL21 CYFIP2 REEP5 RBSN GPS1 MATR3 ROBO2 CACNB4 MAP4K4 DCPH1 ACSS1 ACO1 ITGB1 LMTK3 KIT GRIPAP1 CETN2 GPC5 GRIN1 GJB6 PLXNA3 DLG4 IGSF3 NXPH1 IGBP1 NRBP1 MRPL58 SLC25A19 MYSM1 ALS2 CDKL5 ADK ANKFY1 STK39 GGA1 SORBS1 SMS HMGCS1 TPT1 RPL36 ALCAM TNS3 MTHFD1L GPM6A PIK3R1 PLS3 KCNJ3 SHANK3 FLOT1 GABARAPL2 SDHA FUNDC2 PTPRG TSPYL4 PCP4 NDUFS7 WDR7 NCLN NTNG1 TARS1 IPO9 YTHDF1 PTPRS EPS15L1 AP2B1 CTNNB1 NAPA PPP1R12B PGRMC2 OGFR M6PR RTN3 WDR13 SURF1 RTCB GGCT TPPP3 SCFD2 UQCRC2 DNM1L ABLIM1 HYCC2 PSMD7 EIF4B DSP ATG3 EXOC4 LSM12 GRM7 MRRF NDUFV1 AP2A2 ALDH4A1 TOMM5 EZR OSBP MARK2 CACNB2 RANBP2 LMNA ARHGAP17 VLDLR CDC42BPB DHRS7B GMPS PACSIN3 PFKM MYLK NAPB PEPD PUM1 CSPG5 GLO1 SDSL UQCRFS1 SND1 PPME1 SPECC1 ACTN1 PRKCA AHCYL2 FAM3C VAT1 SPECC1L PSMD12 DSTN WASL ACAD9 PSMA5 CHMP2A MICU1 EHD3 KIF3A THOP1 EIF4G1 IGF2R HACL1 ANXA6 CACNA1C DBI WFS1 HIP1 AP1B1 PAK5 RPL28 ATP1B2 DPH1 PRKACB RPL15 YES1 DCTN6 MRPL28 NET1 HSPA8 MTOR APC UBE2J1 PALM FARP1 PPP1R21 FYN EEA1 UQCR10 INSR COX5A CAPN7 KIF3B RPS10 FSCN1 XRN1 FABP5 DARS2 PPT1 DLG2 CANX NDUFS1 SPCS2 SLC8A1 PSD3 NUCB1 RIMS2 PLXNA4 FRY PANX2 ACTBL2 TBC1D24 ME1 DPYSL4 EEF1D BRAF GSN NONO PAFAH1B1 PLXNC1 CORO1B SNAP91 PFAS CCDC47 RPLP2 TIAM1 DNAJC19 GOLM2 SCAI ABCB8 RPS16 SLC1A3 ARHGDIA EHD4 COX5B EFNB2 PRDX3 ACSBG1 ISCA1 DNAJB11 ADD3 TMX4 TUBG1 UVRAG DNAJC7 NUCKS1 PFKFB2 FKBP8 CBL ZC2HC1A RPL31 RANBP1 SFPQ GRID2IP SMC3 SERPINB6 SNX5 ARPIN ERLIN1 PTGES2 SLC1A2 PSMD1 ZC3H15 CYFIP1 SCRIB RPS8 NHERF1 NDRG2 P2RX7 COL17A1 SH3KBP1 SPAG9 BCR MAP2K1 CHCHD6 CACNA2D2 ASPH MGST1 TSG101 SLC8A3 TIMM44 PCLO GAS7 NAA10 GALNT17 MCCC1 USP9X PRKAR1A NPM1 GJA1 ENO1 NCAN TECR GAPDH TAMM41 ZNF365 ARPC2 NTRK2 GNG3 DPYSL5 PPP2R5E TMPO PTPN11 MMP17 RPL7 DNAJC11 EIF3M NAAA MRPL52 SCP2 PCCB ALB YWHAG MTMR2 MTMR12 PPP1R14A APMAP CPNE6 CCDC127 TRPV2 MAP1S CACNA1E OMP CSNK2A1 PSMC6 RALBP1 GPI PDHA1 DGKE PPIL1 TRAPPC11 MAP4 AP2A1 DNAJA1 AGFG1 RPS15A DPYSL3 NARS1 MTMR1 SPG7 MAOB DHODH ABAT MTX2 CKB DECR1 TOMM34 SRCIN1 RHOB CAMSAP3 PHACTR1 GMPPA MAST3 ACTR1B CISD2 PPP1R9B BIN1 PTPN2 MTFR1L ABCA7 KIAA0513 PSMA6 GDPD1 SCN4B ETFB SLC6A11 KCNC2 SDF2 PIP4K2C ABLIM2 TJP2 PPIA ATP1B3 TARDBP NDUFS3 MRPS18B TMEM214 GLUL GABRB1 SIPA1L1 GDPD5 MYDGF MAGI2 PRDX6 BZW1 FADS2 PTPRN2 SYNE1 SCRN1 WASF1 ATP2B2 VTA1 CCDC40 CPOX WNK2 WASHC4 TJP1 SH3GLB2 VIM DAB2IP CLUH ATP6V1G1 GNAL CDC37 MCCC2 RPS27 CCDC177 EMC1 SMPDL3B ATP1B1 ZDHHC8 DBNL GNB5 TMEM109 SCFD1 TOMM70 SHANK2 GABBR1 GNB1 HIBCH DPP6 SNX13 RPL10A RPL4 FBXL20 CPT2 TSFM PLD2 HAGH HSPA1A ANK1 ACO2 CLSTN1 MPP1 GNAI2 CNTN2 CACNA2D1 RDX TNR HACL2 SLC25A25 EIF4H PFN2 RPL27A SLC17A7 ACSS2 YWHAH SV2C GPRIN1 ATP2B4 NEMF THNSL1 TRAPPC2L FXYD7 RPL38 ARPC3 AK3 RRBP1 ATP9A SLIRP BASP1 TMEM35A DENND1A TRAF3 PGRMC1 OGDH PAK3 SLC25A11 INF2 SUCLG1 FCHSD2 SLK CNP CSNK2A2 HEATR5B STX17 TTBK1 MYO9A AGAP1 EMC6 PTP4A2 FLNB DNAJA3 DCTN2 GNAS KIF2A MT-CYB MPP2 CFAP298 YTHDC2 HADHB SLC35F1 PDHX PTGDS MICU3 RO60 GET4 NECAP1 TAOK2 DYNLL1 JPH3 RPL5 KIRREL3 PRDX5 SORBS2 XPNPEP1 CHGB SLC25A4 EPM2AIP1 MAP2K2 GNA12 PRRC2C ATE1 ATP5ME DMWD HOMER1 COPS2 MVP DDAH1 MTHFD1 TENM4 CNTN4 TSN RPS7 SLC30A3 RPL30 PTPRJ ERC2 COX6B1 ARHGEF2 TDRKH HUWE1 PICALM PRICKLE2 RAB11A CARS1 TNFRSF21 ARL6IP1 TUBB2A KRT82 DDAH2 CRMP1 PPA1 ITGAM RIMBP2 CAMK2G SH2D3C CAMKV ABI1 PURG CNPY2 NPLOC4 ACSL6 AKT3 CDH20 COQ6 ATP6V0D1 ATP1A3 PAM16 SPRYD4 CYB5R3 ADCY9 CHMP4B PTEN PSMA4 S1PR1 FKBP4 ATP6V1D PSMC5 NF2 SYNJ2BP KDM5B SLC25A18 PDIA4 ARFGAP1 FLII EFNB1 DNTTIP2 CLIP2 APOO EIF3I LMAN1 RPS5 GSS PSMD14 DGKZ FLOT2 CCT8 IQGAP2 CNTNAP1 PTPRT RAB3C LUZP1 SGSM2 TWF1 PNKD EIF3L GSK3B HNRNPU PSMB4 EPN1 SLC8A2 GDAP1 RAB11B PTPRE EIF3A TPP2 AKR1B1 PDCD5 WWC2 OGT RPS18 ACTR3B TCEA1 RABGAP1L YKT6 VCP GAPVD1 HYOU1 SRP19 HGS EIF2A SNCB NT5C2 KCNA2 LANCL2 ACOX1 ALDOC AQP4 SLC39A7 LINGO1 MAPK10 PPP2CA DYNC1H1 ALDH18A1 NAP1L1 ALDH1B1 GRM3 GPD1L TMOD2 FAM162A SCN2A GANAB SLC16A1 GK EEF2 MRPL18 ANKRD46 ARHGAP21 CUL3 NRGN ABCC1 NDUFA8 VPS29 NLN RANBP9 SUCO NFASC DLGAP4 UBA1 MDH1 PTPRM TENM3 ADSS1 ATP6V1E1 ASPA CCT4 TAOK1 CACNA1B YWHAB SOD1 MAP7D1 ELMO2 HNRNPA3 KIF14 TRAP1 ATAD1 TUSC2 SGTA WASF3 RHOC ATP1A1 CYB5B KSR1 LRRC7 DDX1 UBE2V1 DPYSL2 ITPR1 TM9SF2 ARMCX3 PSMC4 CTNND2 NDUFAF2 DNAJA2 GFER ROBO1 DGKQ FKBP1A LRRC8C ZFYVE1 COMMD1 AKAP9 TSPAN6 ARHGAP5 NDUFA10 MICAL3 MECP2 RIDA SVIP WDFY3 H1-2 PSME2 AP3B2 NAV3 SKP1 ANKS1B PC LRFN2 CPAP RPS3 PRKG2 SYN3 GCSH NAP1L4 IARS2 TRIM31 VPS37A ACSL1 CSTB DAAM1 CRACD HSPA4L SDC4 HMGCL MRPL12 EMC2 CCDC6 RGS7 DOCK9 L1CAM NAV1 CBR3 COX6C CCT7 TRAPPC6B AFDN ATP6V1B2 RAB3GAP1 CUL1 TOMM20 PLCXD3 SYNJ1 PVALB FMNL2 GRM5 OXCT1 SCAMP2 VPS35 MPRIP RAB14 OTUB1 ABCA2 PGAM2 ACADL STX5 FRMD5 NAE1 SRC RPS19 STIP1 LETM1 GOLGA3 RAB18 PIN4 VPS51 GABRB2 CAMK1D PLGRKT DOCK10 UNC79 NDUFC2 EPB41L3 STAU1 NDUFA7 SHANK1 ENSA HNRNPA1 EEF1A1 WARS1 PREX1 RABGAP1 SCN1B LDHB CKAP5 NIPSNAP2 L2HGDH GLG1 RPN1 RAB11FIP2 MIA2 STRIP2 LGMN CTNNA2 SURF4 ADAM22 UBE2I ASAH1 MTDH HSPA4 MAP2K4 NT5DC3 KCNAB2 HSD11B1 AKAP5 ARPC1A PEBP1 MAP1LC3B SAT2 TIPRL ROCK1 PRKACA SYT1 CDH11 YARS1 DCUN1D1 DNAJB2 TOLLIP AGRN FKBP2 AGPAT5 RPS14 SYNGAP1 ATP1A4 MRPL53 MON1B GNG12 OSBPL8 DCLK1 ATP2A2 AGAP2 CBR4 PEX5L DST MRPS9 SLC43A2 SEPTIN11 TARS3 CCT2 RFC1 JAKMIP3 RUFY3 NCKAP1 HSPE1 DHX29 FH PITPNA ASRGL1 ATL1 RPL37A PPP2CB ACACA RPL10 GABRA5 KCNH5 STXBP5 SLC7A14 NDUFB6 GLUD1 SEC11C FAHD1 PPID SHTN1 ECHS1 AK2 RASGRF1 FEN1 GNG7 CX3CL1 MRPS22 GRM4 ZSWIM8 TMEFF1 PPIF KLC2 GNA13 CNN3 YTHDF2 MARCKS GSTM1 PSMA2 ELMOD1 DPP10 ABCB7 LSM14B MIX23 HADH FABP7 CLPP BCAS1 SYNE2 MAK PCBP2 TUBB UBXN1 VDAC3 VDAC2 ELP3 NAA35 SV2A ACADSB DIAPH2 LRRFIP2 AKR1A1 SDF2L1 LRP1 SCRN3 RPL18A UGGT1 AP1M1 GLS PDE2A PPP2R5A ARHGAP35 RELN AHCYL1 TIPE3 SIRT2 PPA2 PKM DNAJB4 MAST1 CDH8 DYNC1LI2 RAB11FIP5 PFDN2 CADPS2 EXOC2 OSBPL1A HSPA9 MPI THY1 GSK3A MTIF2 HCN1 KIF5B TBC1D9B EEF1G BPHL HECTD1 PRKCD ABHD6 AAK1 TTC1 PPP3CA GNG2 LIN7C RAD23B ATP5F1D MRPS27 ATP1A2 STMN1 ARL8B GSPT1 HADHA FHL1 CALB1 MANEAL VAPA CEP170 RPS15 PRKCG COX7A2L PPP5C SBDS CASK ALDH5A1 NDUFS6 PSMC3 RAB23 RMDN3 PLEC PPP3R1 UGP2 RHOT1 MACF1 EPB41L2 VAPB ADAM10 GOLPH3 HSPH1 B3GALT6 CAT MTARC2 SST KARS1 CNNM1 FASN RAN CRIP2 ATOX1 GRID2 ATL2 AK1 CACNB3 HSD17B10 UBXN4 RAPGEF2 FKBP3 EEF1B2 FIS1 SLC25A12 DOCK7 TUBGCP2 CRYZL1 MLEC MOBP RPL14 MYO1D APPL1 DTD1 AUH ECH1 ARHGEF10 DDX17 CCNY PGLS PYCR2 VPS11 RNF214 NDUFAB1 PRDX2 ATIC DIP2A BMPR1B NCEH1 MAT2A KCND2 TMED4 DGKB MAPK3 PHB1 KCNQ3 PTPRZ1 NDUFS8 NPTX1 MCUR1 CNTNAP4 MARK4 GUK1 AP1G1 KCTD4 ABCF3 MIA3 LACTB DCTN3 RELL1 MINK1 TMEM65 OCRL PSPC1 RPS9 NDUFAF6 FUS SYNCRIP COPS3 EIF5A PRMT5 FAM171B OGA PPIB RINT1 GRIN2A PISD RAC1 RPL19 SUPV3L1 SEPTIN7 DLGAP2 AFG3L2 AP2S1 DNM1 PDAP1 CLMN KIAA1217 ANK2 GCLM PACS1 GNAZ EIF3B MLC1 MIMS1 GPAT4 MYO18A INPP5F HNRNPA2B1 UPF1 TPD52 VAMP2 TTC9 AGAP3 SERPINH1 UBE2D3 UBA2 SDHB PARP1 DNM3 UCHL1 PPFIA2 SEPTIN5 CSNK1G1 TKT NOS1 TLN2 GAD1 SLC25A22 CTNND1 STOML2 RPL27 AMOT SLC12A2 ACTR3 EPHA4 CPT1A HSPD1 LAP3 GABARAPL1 ROCK2 KGD4 COQ8A NDUFB10 PSMD11 LASP1 TLN1 TMEM11 HPCAL4 SLC30A9 AKR7A2 CAMSAP2 ASS1 SEL1L MAP2 CNTNAP2 SSR3 ATP5F1C SNX6 MRI1 APOOL KCNB2 KCNIP3 RYR3 PLPPR2 NCDN GDI1 TMCO1 SMPD3 CDK5 EIF2B5 STXBP5L SRI NUMBL LEMD3 ITGAV TIMM10 JAKMIP1 SEC23IP CLIC4 QDPR PIK3R4 SPHKAP MRPS7 NEBL RUSC2 COA7 HPCAL1 OXR1 MRPS35 SNRK ARRB1 GABRA2 RPL10L SBF1 ACADVL HACD3 IQSEC3 STK32C ATP6V1A SGTB CA10 BCAP31 FMNL1 PSMB7 UQCRQ CYP46A1 GMFB DLGAP1 CAPRIN1 DNAJC5 PDIA6 OCLN UBXN6 PRPS1 RAB6B GRK3 CLTB CYC1 UEVLD AKR1E2 ANP32A ACOT13 USO1 AGPAT3 ECI2 ATXN2L MAGI3 YWHAE RPL12 SEMA4D PRKAR2A SPOCK2 LIMD2 PAG1 SLC25A3 CDH6 STAM KDSR LRPPRC PNPO DDX5 BDH1 MAP6 GABBR2 EML1 GCC2 ALDH1L1 HSD17B11 SNX14 NALCN NUDC RPL34 RAB1A RPL8 CRAT TENM1 VPS13A DNAJB6 CCDC93 UBA52 TMCC2 NACA POR NPR2 UBE3A ADAM23 EGFR PSMA7 CCT3 CAMK2A OGFRL1 RPS23 PPP2R1A SEC61B ACP2 SAMD14 EIF3D IL1RAPL1 SPTAN1 ATP5PD VSNL1 NME1 H1-4 CBS HINT2 TMCC1 DNAJC10 IDI1 USP15 H2AC12 HMOX2 TUBA1A FAM171A2 AP3M2 RTTN PPP6R2 TAGLN3 ATP8A2 APOE PPP1CA SNX3 PTK7 RHOG VPS52 DLAT BEGAIN EPN2 RACK1 PABPC1 ATP11C GNG5 MMUT MPP3 MAP1A CPNE2 FAIM2 LZTFL1 CTTN RAB3B CAP1 AP3S1 DOCK4 GRIN2B DLG1 NDUFA5 FMR1 SACS PRRC2A TIMM9 KCTD12 DCTN1 FAM120A PNPT1 IQSEC1 CPLX2 B4GAT1 SRGAP2 WASHC1 SNTB1 VPS18 ARHGAP32 HEPH SCAMP1 HDHD2 PFDN6 RDH11 HNRNPA0 HNMT CFL2 MCUB RPS28 PADI2 CEMIP2 NAPG MAOA ACTC1 NCAM2 SHISA6 TMEM201 CPNE3 PROM1 CLCN6 CLTA GNAI1 ATP5MJ CS PHF24 ANGPTL1 SLC3A2 MIEF1 ST13 NRCAM COPS5 HACE1 CCDC92 PACSIN2 CD47 AP3D1 UBE2L3 ABCE1 NLGN3 UCHL5 CYRIB CEP290 TENM2 RYR2 INPP4B NDUFA12 SNAP25 RPL13 RAB21 HDLBP PIP4K2B KIF5A ICMT NDUFS5 MFN2 SET CORO1C RPL35A PEA15 CADM3 NEFL DDN IDH3A PPP4R4 LNPEP PGAM1 GNB2 RABGEF1 PLXNB1 PYGB MTX1 PURB ABHD12 ATP5F1A IARS1 RAB10 PREB PLCB3 DLD PA2G4 TPI1 CLTC RAD23A BSN SYT2 CD34 RMND1 EMC8 FER ARHGEF12 WDR82 MYH14 VPS13C PIP4P2 SNX4 PPP6C FKBP5 FASTKD2 EFHD2 TAF5 ECSIT DDC PGK1 ACP1 PPP1R16A ANK3 SLC2A1 ANO8 DMTN RTN4 PPP1R16B PEX1 GRPEL1 MDH2 TAOK3 GAP43 PIP5K1C EPRS1 CCDC88A PHGDH TANC1 SGIP1 CAPZB MRPS24 NRXN3 CEND1 TPM3 BMPR2 PAK1 ICAM5 NTRK3 ATP5MF LMNB1 NSF FABP3 RPL7A ACTB ARPC5L FN3KRP DTNA MBP ITGA3 NDUFS4 GRHPR ACLY ME3 CMAS PRDX1 HSP90AA1 MYO5A MARK3 NAMPT ECI1 SLC7A11 MRPL39 SLC25A1 RPL36A KIF5C EPS8 UCHL3 FARSB VAMP1 FUT8 ALDH3A2 SCG2 ITGA6 CROT NIPSNAP1 TALDO1 ARHGEF6 COX15 NDUFA13 CSMD1 CLASP2 ERP29 PAICS LRRK1 KLC1 CYCS SYNPO NPEPPS KCTD8 LRRFIP1 CPE TMED10 PTN INPP1 THSD7A RPL39 PSMB1 ATP5PF NDEL1 RPS2 MSRB2 LIN7B PDIA3 UBE3B VBP1 FGFR1OP2 NDUFV3 ALDH1A1 SPTA1 HSPA5 IDE TRIO INPP4A ITGB5 ACSL4 HMGB1 RPN2 NDUFB4 CBR1 RNF185 CASKIN1 CLCN3 UNC13A EMC7 DYNC1LI1 SLMAP ACSF3 MOSPD2 PCK2 HSPA2 HSPA12A ATP5MK EPS15 ATP2B1 DRG1 CALB2 PDCD10 IQSEC2 ATRN WDR1 CARMIL3 ATP5PO KRT17 ARHGAP26 LMTK2 PDXK SERBP1 MYH9 MCU LRRTM2 HPRT1 CPD CDH13 FSD1 MADD RPL9 GPT2 NEFH PPP6R3 EEF1A2 SPARC PIN1 SERAC1 TCP1 MRPL1 RPL23 SH3PXD2A ANXA3 SLC4A10 PFDN5 RALGAPA1 MAP7D2 STMN3 CAMK2D ITPR2 SYAP1 ATP5F1B SLC4A4 GFAP NPTN TPM4 NTNG2 ACSL3 AK4 GRID1 CERS6 GABRG2 SNX2 DDHD1 TMEM94 RBX1 DHX36 PRICKLE1 ABL2 SMAP1 ADGRB1 RAB39B TXNDC12 GNPAT LRP1B GNG13 PALM2AKAP2 EPB41 APP ATL3 TIMM22 FNBP1L PLXNA1 LRP4 CPLX1 RYR1 ACTR10 NDUFB8 SEPTIN4 DBN1 PHYHIP MOGS CADPS MAP2K6 HEPACAM NLGN1 ARPC5 CCT5 AMPH TACC2 WDR37 BTF3L4 HTRA1 RALA PLXND1 NDUFA9 SRGAP3 MANF NYAP2 SYN1 ZMPSTE24 ARPC4 ZDHHC17 RPTOR RAB34 RPL3 DYNC1I1 OMG SCAMP3 COQ9 C1QC SIRT5 STT3B NRP2 PACSIN1 SCG5 DNAJB5 USP14 CNTN3 PRRT2 PLP1
Column: aax5783_Table_S1A_to_S1C.xlsx-Table_S1C-Table_S1C_Cross-linked_protein_list_with_information_on_sequence_domains_and_accession_number_to_different_databases_e_g_UniProt_HGNC_MGI
Caption: Table S1A

Paper: PMC7030922 (part 2 of 3)
